Paper: PMC3664945
Source: Rummagene, which extracts columns of genes from supplementary tables. Genes are given as human symbols even where the study used another organism, and not in the table's order.

Column: v1.xml-Table_2-Closest_gene
Genes (5): APOE, GLIS3, NCR2, NECTIN2, TOMM40
